Paper: PMC11997003
Source: Rummagene, which extracts columns of genes from supplementary tables. Genes are given as human symbols even where the study used another organism, and not in the table's order.

Column: 11481_2025_10195_MOESM1_ESM.docx-0-Gene
Genes (38): HMOX1, ICAM1, CD163, CD14, CCL5, IRAK3, SPI1, SPP1, S100B, GSR, SLC23A2, TSPO, CXCL10, NLRP3, IL18, IL10, TLR2, TLR4, IL6, GPR34, TRAF1, CCL2, SOCS3, CSF1R, TRAF2, P2RY12, TREM2, TLR7, MT-CO2, GCLC, GBP2, S100A9, CXCL1, IL1B, CX3CL1, TXNRD1, IL17A, MERTK

Column: 11481_2025_10195_MOESM1_ESM.docx-3-Parameters; 11481_2025_10195_MOESM1_ESM.docx-4-Parameters
Genes (41): TLR2, CCL2, TSPO, CXCL1, GFAP, GBP2, SPI1, ICAM1, IL10, C1QB, IL6, TRAF1, NLRP3, CCL5, CD4, CD14, P2RY12, C1QC, IL17A, GSR, SLC23A2, MT-CO2, CD163, GCLC, TXNRD1, TRAF2, TREM2, CX3CL1, CSF1R, CD8A, S100A9, C1QA, CXCL10, HMOX1, TLR7, GPR34, SPP1, SOCS3, MERTK, TLR4, IL18
